Paper: PMC10550956 (part 2 of 3)
Source: Rummagene, which extracts columns of genes from supplementary tables. Genes are given as human symbols even where the study used another organism, and not in the table's order.

Column: 41467_2023_41912_MOESM4_ESM.xlsx-Supplementary_Data_2-Unnamed_2
Caption: splicing events in lung and 26 transcriptional splicing events in whole blood which influenced COVID-**1**  Supplementary Data 1-9
Genes (2371): A1BG, AAK1, ABCA1, ABCA7, ABCB8, ABCC3, ABCD4, ABCF2, ABHD11, ABHD12, ABHD3, ABI1, ABR, ABRACL, ABTB1, ACAD8, ACADM, ACAP1, ACAP2, ACBD4, ACBD6, ACCS, ACER3, ACO2, ACOT2, ACP1, ACP5, ACP6, ACRBP, ACSF3, ACSL3, ACSL6, ACTA2, ACTMAP, ACTN4, ACTR1A, ACTR1B, ACYP2, ADAM15, ADAM28, ADAM8, ADAP1, ADAR, ADCK1, ADCY4, ADCY7, ADGRE1, ADGRE2, ADGRE3, ADGRE5, ADGRG1, ADGRG3, ADH5, ADPGK, AFF3, AGAP4, AGBL5, AGPAT2, AGPAT3, AGTPBP1, AGTRAP, AHCTF1, AHSP, AKAP10, AKAP13, AKNA, AKR1A1, ALAD, ALDH16A1, ALDH3A2, ALDH9A1, ALG3, ALG8, ALOX15B, ALOX5, ALPK1, AMN1, AMPD2, AMZ2, ANAPC13, ANAPC2, ANK1, ANKFY1, ANKH, ANKLE2, ANKMY1, ANKRD10, ANKRD11, ANKRD13A, ANKRD44, ANKRD9, ANKZF1, ANO9, ANP32E, ANPEP, ANTKMT, ANTXR2, ANXA11, ANXA4, ANXA6, AOAH, AP1B1, AP1G2, AP2A1, AP2B1, AP2M1, AP2S1, AP3B2, AP3S1, AP3S2, AP4B1, AP5S1, AP5Z1, APBA2, APBB3, APIP, APLP2, APOBEC3A, APOBEC3B, APOBEC3G, APOBEC3H, APOL2, APRT, AQP9, ARAP1, ARF3, ARF4, ARFGAP3, ARFRP1, ARG1, ARHGAP1, ARHGAP15, ARHGAP24, ARHGAP25, ARHGAP26, ARHGAP27, ARHGAP30, ARHGAP45, ARHGAP8, ARHGAP9, ARHGDIB, ARHGEF1, ARIH2, ARK2N, ARL11, ARL14EP, ARL16, ARL2, ARL6IP1, ARMC7, ARNT, ARPC1B, ARPC2, ARPC3, ARPC4, ARPIN, ARRB2, ARRDC2, ARSA, ARSB, ARSG, ASAP1, ASB3, ASCC1, ASCC2, ASGR2, ASL, ASNS, ASPH, ASPSCR1, ASRGL1, ATAD3B, ATAD3C, ATF5, ATF6, ATG101, ATG16L2, ATG4B, ATG7, ATG9A, ATP11A, ATP11B, ATP2A3, ATP2C2, ATP5F1C, ATP5ME, ATP5MF, ATP5MJ, ATP5MK, ATP5PD, ATP5PF, ATP6V0A1, ATP6V0B, ATP6V0E1, ATP6V0E2, ATPAF1, ATRIP, ATXN1, ATXN2L, ATXN3, AURKC, AVL9, AVPI1, AZU1, B3GAT1, B3GAT3, B3GNT8, B4GALT4, B4GALT7, B9D2, BABAM1, BACC1, BAIAP3, BANF1, BANP, BAZ1A, BAZ2B, BCKDHA, BCL2A1, BCL2L1, BCL2L13, BCL3, BFAR, BGLAP, BHLHE40, BIN1, BIN2, BIN3, BLM, BLOC1S1, BLVRA, BMAL1, BNIP2, BOD1L1, BORCS5, BORCS8, BPGM, BPI, BRD1, BRK1, BSCL2, BSG, BST1, BTG1, BTLA, BTN2A1, BTN3A1, BTN3A2, BTN3A3, C11orf21, C11orf24, C11orf98, C15orf40, C19orf33, C19orf38, C19orf47, C1GALT1, C1QBP, C1QC, C1QTNF6, C1RL, C1orf159, C1orf162, C1orf174, C20orf96, C3AR1, C4orf33, C6orf62, C8orf58, C9orf78, CA11, CABLES2, CALCOCO2, CALHM6, CALM1, CALML4, CAMK2G, CAMKK1, CAMKK2, CAMLG, CAMTA1, CANT1, CANX, CAPG, CAPN10, CAPN12, CAPN3, CAPS, CAPZB, CARD11, CARD16, CARD19, CARD8, CARHSP1, CARS1, CARS2, CASP1, CASP3, CASP8, CASS4, CAST, CASTOR1, CBR4, CBX1, CBX4, CBX7, CBY1, CC2D1B, CCDC107, CCDC124, CCDC127, CCDC137, CCDC157, CCDC159, CCDC163, CCDC17, CCDC25, CCDC30, CCDC32, CCDC57, CCDC88B, CCDC9, CCDC90B, CCL5, CCM2, CCND3, CCNJL, CCNL1, CCNY, CCPG1, CCR3, CCT3, CCT6A, CCZ1, CCZ1B, CD101, CD151, CD164, CD22, CD247, CD300A, CD300C, CD302, CD33, CD36, CD37, CD4, CD44, CD48, CD52, CD55, CD6, CD72, CD82, CD8A, CD8B, CDA, CDADC1, CDC16, CDC25B, CDC26, CDC34, CDC42EP2, CDC42SE1, CDH23, CDK10, CDK11A, CDK11B, CDK2AP1, CDK7, CDPF1, CDRT4, CEACAM1, CEACAM21, CEACAM4, CEBPZOS, CELF2, CENATAC, CENPK, CENPU, CEP131, CEP20, CEP57, CEP63, CEP85, CERK, CERS4, CERS5, CES1, CFAP119, CFAP410, CFD, CFDP1, CFL1, CFLAR, CHAF1B, CHCHD5, CHD1L, CHD4, CHD8, CHFR, CHI3L1, CHIT1, CHKB, CHMP1A, CHMP2B, CHMP4A, CHP1, CHPF2, CHPT1, CHST13, CHST15, CHSY1, CHTF18, CHURC1, CIAO2A, CIAO3, CIAPIN1, CIB1, CIITA, CIRSR, CKLF, CLC, CLEC12A, CLEC12B, CLEC1B, CLEC2B, CLEC2D, CLEC3B, CLEC4A, CLEC4C, CLEC4E, CLEC7A, CLIC3, CLK3, CLN6, CLSTN3, CMC1, CMC2, CNBP, CNDP2, CNIH3, CNIH4, CNN2, CNOT3, CNOT6L, CNOT8, CNPPD1, CNPY2, CNPY3, COA1, COA6, COA8, COASY, COG4, COG7, COG8, COL18A1, COL6A2, COL9A2, COL9A3, COLGALT1, COMMD4, COMT, COPE, COPS3, COQ2, COQ6, COQ8B, CORO1B, CORO7, COX14, COX15, COX16, COX20, COX6C, CPD, CPNE1, CPNE3, CPOX, CPQ, CPSF4, CPT1A, CPT1B, CPTP, CPVL, CR1, CRACR2A, CRACR2B, CRCP, CREB5, CRELD2, CRISPLD2, CRLF3, CRLS1, CROCC, CRTAP, CRYZL1, CSF3R, CSGALNACT1, CSGALNACT2, CSNK1D, CSNK2A1, CST7, CSTF1, CTBP2, CTBS, CTDP1, CTDSP1, CTNNB1, CTNNBL1, CTSB, CTSC, CTSD, CTSH, CTSZ, CUEDC2, CXCL16, CXCR2, CYB561D2, CYB5A, CYB5R3, CYBC1, CYBRD1, CYFIP2, CYP2D6, CYP2D7, CYRIA, CYRIB, CYSTM1, CYTH4, D2HGDH, DAD1, DAGLB, DAP, DAP3, DBF4B, DBN1, DBNL, DCK, DCP2, DCXR, DDB2, DDT, DDX11, DDX24, DDX27, DDX51, DDX60L, DEAF1, DECR1, DEF8, DEFA3, DELE1, DEMA1, DENND10, DENND1A, DENND1C, DENND2D, DENND3, DENND5A, DERA, DERL1, DGAT2, DGKA, DGKD, DGKZ, DGLUCY, DGUOK, DHRS1, DHRS12, DHRS4, DHRS4L2, DHX34, DHX36, DHX40, DIABLO, DIDO1, DIMT1, DLG5, DMAC2, DNAAF11, DNAH1, DNAJB6, DNAJC11, DNAJC5, DNASE2, DNPEP, DNTTIP2, DOCK2, DOCK4, DOCK5, DOK2, DOK3, DPCD, DPH1, DPM2, DPP7, DPP9, DR1, DRAM1, DRAM2, DSE, DTNBP1, DTWD1, DTX2, DUSP18, DUSP22, DUSP3, DYNC1I2, DYNLL2, DYNLRB1, DYNLT1, DYRK4, DYSF, EBPL, ECE1, ECI2, EED, EEF1AKMT2, EEF1B2, EEF1D, EFCAB14, EHBP1L1, EIF2B3, EIF3C, EIF3E, EIF3F, EIF3G, EIF3I, EIF3K, EIF3L, EIF3M, EIF4ENIF1, EIF5, EIF6, ELAC2, ELAPOR1, ELF2, ELL, ELMO1, ELMO2, ELOF1, ELOVL5, ELP2, ELP3, EMC7, EMID1, EMILIN2, EML2, EML3, EML4, ENC1, ENDOV, ENGASE, ENO1, ENTPD1, ENTPD4, ENTR1, EPC2, EPHB1, EPHX1, EPS15L1, ERAP1, ERAP2, ERCC1, ERGIC1, ERGIC3, ERICH1, ERLEC1, ERMAP, ERN1, ERV3-1, ESYT2, ETFA, ETFRF1, ETS2, ETV6, EVL, EXOC3, EXOC7, EXOSC3, F5, FAAP20, FADS2, FADS3, FAF2, FAM107B, FAM110A, FAM120AOS, FAM120B, FAM174C, FAM177A1, FAM193B, FAM228B, FAM32A, FANCA, FASTKD4, FAXDC2, FBH1, FBP1, FBRSL1, FBXL18, FBXL3, FBXL5, FBXO25, FBXO42, FBXO44, FBXO7, FBXW5, FCAR, FCER2, FCGR2A, FCGRT, FCHSD1, FCRL1, FCRL5, FCRLA, FDFT1, FDPS, FDX1, FECH, FEN1, FES, FEZ2, FFAR2, FGD2, FGD3, FGL2, FHIP1B, FHL3, FHOD1, FIBP, FIP1L1, FKBP5, FKRP, FLCN, FLOT2, FLT3, FLYWCH1, FLYWCH2, FMNL1, FN3KRP, FNTB, FOLR3, FOSL2, FOXJ2, FOXK2, FOXN3, FPGS, FPR1, FPR2, FRA10AC1, FRY, FURIN, FUZ, FXR2, FXYD5, FXYD6, FYB1, FYRD1, GAA, GABARAPL1, GAK, GALNS, GALNT2, GALT, GAPT, GARIN1A, GAS2L1, GATC, GBGT1, GBP2, GBP3, GCC2, GCDH, GCH1, GDAP2, GDPD3, GFER, GFI1B, GFUS, GGA3, GGCT, GGCX, GGNBP2, GGT1, GGTA1, GHRL, GIGYF2, GIMAP5, GIMAP8, GIPC1, GIT2, GLIPR1, GLMP, GLRX, GLT1D1, GLTP, GM2A, GMIP, GMPR, GNAI2, GNG5, GNLY, GNPAT, GOLGA5, GOLT1B, GOSR2, GPATCH1, GPBP1, GPCPD1, GPN1, GPR108, GPR141, GPR35, GPX7, GRAMD1A, GRAP2, GRHPR, GRK6, GRSF1, GSAP, GSDMB, GSDMD, GSKIP, GSTM1, GSTM4, GSTO1, GTF2A2, GTF2F1, GTF2H5, GTF2IRD2, GTF3A, GTPBP1, GUK1, GUSB, GYPC, GZMB, GZMH, GZMK, H2AC6, HACD4, HADHB, HAGH, HAL, HAPLN3, HAUS2, HAUS4, HAVCR2, HBP1, HCLS1, HDAC3, HDAC4, HDAC7, HDDC2, HDGFL2, HDHD3, HDHD5, HDLBP, HECA, HEMK1, HEXA, HGS, HIKESHI, HINT1, HK3, HLA-DPA1, HM13, HMBS, HMG20B, HMGN1, HMGN4, HNRNPC, HNRNPF, HNRNPH1, HNRNPK, HP, HPCAL1, HPGD, HPR, HPS1, HPS5, HRH2, HSD17B11, HSH2D, HSP90B1, HSPBAP1, HSPBP1, HSPE1, HVCN1, HYAL3, IAH1, ICAM3, IDUA, IFI16, IFI27, IFITM1, IFITM2, IFITM3, IFNAR2, IFT122, IFT52, IGF1R, IGF2R, IGFLR1, IGHMBP2, IKBKE, IKZF1, IL12RB1, IL16, IL17RA, IL18RAP, IL1R2, IL21R, IL4R, IL6R, IL7R, ILKAP, ILRUN, IMPDH1, INO80B, INO80E, INPP1, INPP5B, INSIG2, INSL3, INTS1, INTS10, INTS12, INTS15, INTS4, IP6K2, IPO4, IPO7, IQCB1, IQCE, IQGAP2, IRAG1, IRAG2, IRAK3, IRF3, IRF5, IRF7, ISCU, ISG20, ISOC2, ITFG2, ITGA1, ITGA2B, ITGAX, ITGB1BP1, ITGB2, ITGB7, ITIH4, ITM2C, ITPA, ITPKB, ITPR3, ITPRIPL1, ITSN2, JAG2, JAK1, JAK3, JAML, JAZF1, JDP2, JUP, KANSL1, KAT2B, KAT5, KAT6A, KAT7, KATNIP, KBTBD4, KCNAB2, KCNE1, KCNJ15, KCTD13, KCTD6, KHNYN, KIAA0586, KIF13A, KIR2DL1, KIR2DL3, KIR2DL4, KIR2DS4, KIR3DL1, KLF1, KLF3, KLHDC10, KLHDC4, KLHL18, KLHL24, KLHL5, KLRC3, KLRC4, KLRK1, KMT2B, KPNA1, KRT1, KRT72, KRT73, KRTDAP, KYAT3, L3MBTL2, LAIR2, LAMTOR4, LAPTM4A, LAPTM5, LASP1, LAT2, LCMT1, LDAF1, LDLRAP1, LENG8, LGALS12, LGALS2, LGALS3, LGALS8, LGALS9, LGALS9B, LGALS9C, LIAS, LIG1, LILRA1, LILRA2, LILRA5, LILRB1, LILRB2, LILRB3, LILRB4, LIMD2, LIME1, LIMK2, LIN54, LIN7B, LINS1, LIPA, LITAF, LLGL2, LMAN2, LMBR1L, LMBRD1, LMF2, LMNB1, LPAR2, LPCAT2, LPP, LPXN, LRPAP1, LRRC23, LRRC27, LRRC28, LRRC37A2, LRRC37B, LRRC61, LRRFIP1, LRRFIP2, LRWD1, LSM1, LSM14A, LSM14B, LSM6, LSMEM1, LSP1, LTAP1, LTB4R, LTBP3, LTBP4, LTBR, LY6E, LY75, LY9, LY96, LYAR, LYL1, LYPLAL1, LYRM1, LYRM4, M6PR, MACROH2A1, MAD1L1, MADD, MAEA, MAFF, MAN1B1, MAN2B1, MAN2B2, MAN2C1, MANBA, MANF, MAP2K3, MAP3K10, MAP3K7CL, MAPK13, MAPK14, MAPK8IP3, MAPKAPK2, MARCHF2, MARCHF6, MAST2, MAST3, MAU2, MAVS, MAX, MBD6, MBOAT1, MBP, MCAT, MCEMP1, MCM5, MCOLN1, MCPH1, MCRIP1, MCTP1, MCTP2, MDGA1, MDH2, MEA1, MED15, MED17, MEF2B, MEGF6, MEI1, MERTK, METRNL, METTL22, METTL25B, METTL2B, MFF, MFN2, MFSD1, MFSD12, MFSD2B, MGAM, MGAT1, MGME1, MGRN1, MGST2, MGST3, MIA2, MIB2, MICAL1, MICALL2, MICOS10, MICU1, MIER2, MIMS2, MINDY1, MINK1, MITD1, MKNK1, MKRN1, MLH3, MLKL, MLST8, MLX, MLXIP, MLYCD, MMAB, MMD, MMP17, MMP24OS, MMP25, MOB1B, MOB3A, MOGS, MON1B, MORF4L1, MOSPD3, MPHOSPH6, MPHOSPH8, MPPE1, MPST, MPZ, MPZL1, MR1, MRM2, MRPL10, MRPL11, MRPL18, MRPL21, MRPL23, MRPL3, MRPL32, MRPL36, MRPL37, MRPL38, MRPL40, MRPL43, MRPL47, MRPL51, MRPL52, MRPL55, MRPS21, MRPS27, MRPS28, MRPS34, MRPS9, MRS2, MS4A4A, MS4A6A, MS4A7, MSI2, MSRA, MSRB1, MT1G, MTA2, MTCH1, MTERF4, MTFP1, MTG2, MTHFD1, MTHFD2, MTHFR, MTHFS, MTHFSD, MTIF2, MTMR10, MTMR14, MTMR3, MTREX, MTSS1, MTX1, MTX2, MUC20, MUS81, MUSTN1, MUTYH, MVD, MVP, MX1, MX2, MYBPC3, MYL4, MYL5, MYL6, MYO15B, MYO18A, MYO1G, MYO5A, MYO9B, MZT2A, MZT2B, NAA38, NAA60, NAA80, NAAA, NAB1, NACC2, NADK, NADSYN1, NAGA, NAGK, NAP1L1, NAP1L4, NAPRT, NARF, NARS1, NAXE, NBEAL2, NBPF1, NBPF26, NBPF8, NCAPG2, NCF1, NCF2, NCLN, NCOA3, NCOA4, NDE1, NDEL1, NDOR1, NDRG1, NDUFA10, NDUFA12, NDUFA5, NDUFA7, NDUFAF1, NDUFAF8, NDUFB1, NDUFS5, NDUFS8, NDUFV3, NEB, NECAB2, NECTIN2, NEIL1, NEK3, NENF, NFAM1, NFAT5, NFE2, NFE2L2, NFKB2, NFU1, NFYC, NGLY1, NHP2, NIBAN1, NIBAN2, NIN, NINJ2, NIT1, NIT2, NLK, NLRC4, NLRC5, NLRP1, NLRP12, NLRP3, NME2, NME4, NME6, NME8, NMRAL1, NMRK1, NMT1, NOB1, NOD2, NOL3, NOL6, NOL8, NOSIP, NOTCH2, NOTCH2NLA, NOXA1, NPC1, NPC2, NPEPL1, NPL, NPLOC4, NPM3, NQO2, NR3C1, NRDC, NSA2, NSFL1C, NSMCE1, NSUN4, NSUN5, NSUN7, NT5C2, NT5C3A, NT5C3B, NT5DC2, NT5DC4, NT5M, NTPCR, NTSR1, NUB1, NUCB2, NUDCD2, NUDT14, NUDT2, NUDT5, NUMB, NUP42, NUP50, NUP54, NUP85, NUP88, NUP98, NUPR2, OAS1, OAS2, OCEL1, OCIAD1, OCIAD2, ODF2L, OGFOD3, OGFRL1, OMA1, OPA1, OPRL1, OPTN, ORAI2, OS9, OSBPL2, OSBPL7, OSCAR, OSER1, OSGEP, OSGIN1, OSTF1, OXLD1, P2RX1, P2RX4, P2RX5, P3H1, PABPC1L, PACS1, PACSIN2, PADI2, PADI4, PAK1, PAM, PAM16, PAPSS1, PAQR6, PARK7, PARL, PARP12, PARP14, PARP15, PARP4, PARP9, PARVG, PASK, PAXX, PCBP3, PCED1A, PCED1B, PCGF3, PCMTD1, PCSK7, PCTP, PCYT1A, PDCD2, PDCD6, PDE1B, PDF, PDLIM2, PDXDC1, PDXK, PDZK1IP1, PEF1, PELO, PER1, PES1, PEX11G, PEX2, PFKFB3, PFKL, PFKP, PGAP3, PGAP6, PGD, PGGHG, PGM2, PGS1, PHC2, PHF11, PHF21A, PHOSPHO1, PHTF1, PHYKPL, PI4KA, PI4KB, PICALM, PICK1, PIDD1, PIEZO1, PIGBOS1, PIGC, PIGG, PIGQ, PIGV, PIK3AP1, PIK3CD, PIK3IP1, PIK3R5, PILRB, PIP4K2B, PIP4P2, PISD, PITRM1, PIWIL4, PKIG, PKN1, PKN2, PKP4, PLA2G4B, PLA2G6, PLAC8, PLAUR, PLB1, PLBD1, PLCB2, PLCG2, PLCH2, PLD2, PLD3, PLEC, PLEKHM2, PLIN5, PLK1, PLOD1, PLSCR1, PLSCR3, PLTP, PLXDC1, PLXNB2, PLXNC1, PMF1, PMM2, PMS2, PNKP, PNPLA1, PNPLA6, POC1B, POC5, POFUT2, POGLUT1, POLA2, POLD2, POLE4, POLL, POLM, POLR1C, POLR1D, POLR2G, POLR2J3, POLRMT, POM121, POMT1, POMZP3, POP4, POPDC2, POR, PPA1, PPA2, PPARD, PPCS, PPDPF, PPFIA1, PPIE, PPIG, PPIH, PPIL3, PPP1R12C, PPP1R3B, PPP1R9B, PPP2CA, PPP2R2B, PPP2R5A, PPP2R5C, PPP4R1, PPP4R2, PPP6R2, PPT1, PRAM1, PRDM2, PRDM4, PREB, PREX1, PRKAB1, PRKAG1, PRKAR1B, PRKCB, PRKCD, PRKCE, PRKCI, PRKCSH, PRKD2, PRKRIP1, PRMT1, PRMT2, PRMT5, PRMT7, PROSER3, PRPF18, PRPF6, PRPSAP1, PRR14, PRR5, PRR5L, PRRT4, PSAP, PSD4, PSMA1, PSMA6, PSMD13, PSMD6, PSMD8, PSME2, PSME3IP1, PSMF1, PSMG1, PSMG4, PSPC1, PSPH, PSTPIP1, PTEN, PTGDS, PTGER2, PTGES3, PTK2B, PTP4A3, PTPA, PTPN12, PTPN18, PTPN2, PTPRC, PTPRE, PTPRJ, PUSL1, PXK, PXYLP1, PYGB, PYGL, PYGM, PYHIN1, PYROXD1, PYROXD2, QPCT, QRICH1, QSOX1, QTGAL, R3HCC1, R3HDM2, R3HDM4, RAB2A, RAB35, RAB3IL1, RAB4A, RAB5B, RAB5C, RAB5IF, RAB8A, RABGAP1L, RABGEF1, RABGGTA, RAC2, RAD51D, RAF1, RALB, RALY, RAMAC, RANBP2, RAP1A, RAP1B, RAPGEF1, RARA, RASA3, RASA4, RASAL3, RASGRP2, RASGRP4, RASSF1, RASSF2, RASSF4, RBAK, RBCK1, RBIS, RBL2, RBM19, RBM23, RBM25, RBM47, RBP7, RCC1, RCN3, RCSD1, RECQL4, RELA, RELL1, RELT, REM2, RER1, RESF1, RETSAT, REX1BD, REXO1, RFXANK, RGL4, RGS14, RGS3, RHBDD2, RHBDF2, RHOA, RHOC, RHOF, RHOG, RILPL1, RIN3, RINT1, RIPK3, RIPOR2, RMC1, RMDN1, RNASEH2C, RNASEK, RNASET2, RNF123, RNF126, RNF13, RNF130, RNF135, RNF144B, RNF149, RNF166, RNF167, RNF181, RNF185, RNF220, RNF24, RNF31, RNF8, RNH1, RPE, RPH3A, RPH3AL, RPL14, RPL17, RPL22, RPL31, RPLP0, RPLP2, RPP25L, RPS15A, RPS24, RPS6, RPS6KA1, RPS6KB2, RPS9, RRBP1, RRP12, RRP8, RSAD2, RSPH14, RSRC2, RSRP1, RSU1, RTEL1, RUBCNL, RUFY1, RUNDC3A, RUVBL2, RWDD3, RXRA, S100A6, S1PR1, SAMD3, SAMD4A, SAMD4B, SAMD9L, SAMSN1, SANBR, SAR1B, SAT2, SATB1, SAXO4, SBF2, SBNO2, SCAF11, SCAMP2, SCAMP3, SCIMP, SCLT1, SCML4, SCNM1, SCYL1, SDF4, SDHA, SDHAF2, SDHD, SDR39U1, SEC13, SEC14L1, SEC16A, SEC22C, SEC31B, SEC61A2, SEC61G, SECTM1, SELENBP1, SELENOO, SELL, SELP, SEMA4D, SENP6, SEPTIN2, SEPTIN9, SERGEF, SERINC1, SERPINA1, SERPINB1, SERPINB6, SERPINB8, SERTAD3, SETD3, SF3A2, SFI1, SFT2D1, SFTPB, SFXN4, SGF29, SGSH, SGSM2, SH2B1, SH2D1B, SH2D2A, SH2D3A, SH2D3C, SH3BP1, SH3BP2, SH3BP5, SH3BP5L, SH3GLB1, SH3TC1, SH3YL1, SHARPIN, SHC1, SHISAL2A, SHKBP1, SHLD1, SHMT1, SIDT1, SIDT2, SIGIRR, SIGLEC10, SIGLEC5, SIGLEC9, SIPA1L1, SIRAL2, SIRPA, SIRPB1, SIRPB2, SIRPD, SIRPG, SIRT3, SKA2, SKI, SKP1, SLA, SLA2, SLC11A1, SLC12A7, SLC12A9, SLC15A3, SLC15A4, SLC16A3, SLC19A1, SLC1A5, SLC22A1, SLC22A15, SLC22A23, SLC24A4, SLC25A26, SLC25A37, SLC25A38, SLC25A44, SLC26A6, SLC26A8, SLC27A1, SLC2A1, SLC2A9, SLC35E2B, SLC35E3, SLC36A1, SLC37A3, SLC38A10, SLC39A1, SLC39A11, SLC43A3, SLC49A3, SLC50A1, SLC51A, SLC66A2, SLC67A1, SLC68A1, SLC71A1, SLC75A1, SLC8A1, SLC8B1, SLC9D1, SLCO3A1, SLIRP, SLPI, SLX9, SMAP2, SMARCA2, SMARCC1, SMCHD1, SMCO4, SMG5, SMIM1, SMIM19, SMIM34, SMIM7, SMPD1, SMPD2, SMPDL3A, SMUG1, SNAP23, SNCA, SNN, SNRPB2, SNRPC, SNRPF, SNTB1, SNUPN, SNW1, SNX11, SNX16, SNX19, SNX27, SOD1, SP100, SP110, SP140, SP3, SPAG7, SPAG9, SPATA20, SPATA2L, SPINT2, SPNS1, SPOCK2, SPON2, SPRYD7, SPSB2, SPSB3, SPTA1, SPTAN1, SPTLC1, SPTLC2, SQOR, SQSTM1, SRA1, SRBD1, SREBF2, SRGN, SRP14, SRP54, SRP72, SRP9, SSBP4, SSH3, SSU72, ST3GAL1, ST3GAL3, ST3GAL4, ST3GAL5, ST7L, ST8SIA4, STAMBP, STAP1, STARD3, STARD3NL, STARD5, STARD7, STAT4, STAT5B, STAT6, STAU1, STIMATE, STING1, STK10, STK11IP, STK17B, STK25, STK32C, STK38L, STK4, STK40, STRADA, STRN4, STX10, STX11, STX16, STX2, STX4, STX6, STX8, STXBP2, STXBP3, STYXL1, SUCLG1, SUCLG2, SULF2, SULT1A1, SUMF2, SUMO2, SUOX, SUPT5H, SURF1, SURF6, SUSD3, SVBP, SVIL, SWAP70, SYCE1L, SYK, SYNE1, SYNE3, SYNGR2, SYNRG, SYPL1, SYTL1, SYTL3, TACC3, TADA2B, TAF11, TAF15, TAF1C, TAF1D, TAF8, TAGAP, TAGLN2, TAL1, TAMM41, TANGO2, TAPBPL, TARS1, TATDN2, TATDN3, TBC1D1, TBC1D10A, TBC1D10C, TBC1D17, TBC1D2, TBC1D22A, TBC1D23, TBC1D31, TBC1D7, TBCB, TBCD, TBXAS1, TCF25, TCIRG1, TCL1A, TCP11L2, TCTN3, TDP2, TDRD9, TDRKH, TECPR2, TEKTIP1, TELO2, TENT2, TEPSIN, TES, TESMIN, TESPA1, TFDP1, TFG, TFIP11, TG, TGFBI, TGIF1, THAP4, THAP7, THEM4, THEMIS, THEMIS2, THNSL2, THOC5, THRA, THUMPD3, TIFA, TIMM10, TIPE2, TIPRL, TKT, TLE3, TLE5, TLR1, TLR2, TLR4, TLR6, TM2D2, TM7SF2, TM9SF3, TM9SF4, TMBIM1, TMBIM4, TMC4, TMC6, TMC8, TMCC2, TMCO6, TMED4, TMED5, TMEM106C, TMEM119, TMEM129, TMEM131L, TMEM140, TMEM141, TMEM14B, TMEM14C, TMEM150B, TMEM154, TMEM168, TMEM175, TMEM176A, TMEM176B, TMEM18, TMEM216, TMEM225B, TMEM230, TMEM255B, TMEM259, TMEM272, TMEM40, TMEM45B, TMEM50B, TMEM53, TMEM63A, TMEM63B, TMEM71, TMEM80, TMEM87B, TMEM91, TMIGD3, TMOD3, TMPRSS9, TMTC1, TNFAIP2, TNFAIP3, TNFRSF10B, TNFRSF10C, TNFRSF1A, TNFRSF1B, TNFSF10, TNFSF13, TNFSF13B, TNIK, TNK2, TNRC6B, TOLLIP, TOMM7, TOP1MT, TOP3A, TOR1AIP1, TOR2A, TOR3A, TP53I13, TPCN2, TPD52, TPD52L2, TPGS2, TPM2, TPM3, TPRA1, TPRG1, TPT1, TRABD, TRAF1, TRAF3IP3, TRAK2, TRAPPC12, TRAPPC4, TRAPPC5, TREM1, TRIM14, TRIM22, TRIM4, TRIM5, TRIM58, TRIM65, TRIM73, TRIP4, TRMT1, TROAP, TRPC4AP, TRPT1, TRPV2, TSC22D4, TSEN54, TSNARE1, TSPAN14, TSPAN2, TSPAN32, TSPO, TSPOAP1, TSSC4, TTC12, TTC13, TTC17, TTC21A, TTC3, TTC32, TTC38, TTC8, TTLL3, TUFM, TUT7, TVP23C, TXNDC11, TXNL4A, TXNRD2, TYMP, TYROBP, U2AF1L4, UBA7, UBAP1, UBE2F, UBE2I, UBE2L6, UBE2R2, UBE4A, UBE4B, UBL7, UBQLN1, UBTD1, UBXN11, UBXN4, UFD1, UGCG, UGP2, ULK3, UMAD1, UNC13D, UNC45A, UNC50, UNKL, UPF3A, UPK3A, UPP1, UQCC2, UQCR10, UQCRB, UQCRH, UQCRQ, UROS, USB1, USF1, USF2, USP10, USP14, USP15, USP36, USP38, USP4, USP8, UTP6, UTRN, UVSSA, VAMP4, VAMP5, VAMP8, VAPA, VASP, VAV1, VCF1, VCL, VCPKMT, VEGFB, VILL, VIPAS39, VMA22, VMO1, VNN2, VOPP1, VPS13D, VPS16, VPS26B, VPS28, VPS37A, VPS4A, VPS4B, VPS53, VPS9D1, VRK1, VRK3, VSTM1, WAC, WARS1, WASHC1, WASHC2A, WASHC2C, WASHC3, WASHC4, WBP2, WDFY2, WDFY4, WDR45B, WDR70, WDR81, WIPF1, WIPI1, WIPI2, WLS, WSB1, WTAP, XAB2, XCL1, XKR8, XPC, XPNPEP3, XPO6, XRCC1, XRCC4, XRRA1, XXYLT1, YBEY, YEATS2, YIF1A, YIPF1, YJU2, YJU2B, YPEL4, YWHAB, YWHAH, YY1AP1, ZBED11, ZBP1, ZBTB1, ZBTB35, ZBTB48, ZC3H18, ZC3H3, ZC3H4, ZC3H7B, ZC3HAV1, ZCCHC8, ZDHHC12, ZDHHC18, ZDHHC19, ZDHHC4, ZDHHC6, ZFAND2A, ZFAND3, ZFP91, ZFPL1, ZFYVE19, ZFYVE27, ZHX2, ZMIZ2, ZNF107, ZNF117, ZNF155, ZNF160, ZNF177, ZNF211, ZNF230, ZNF254, ZNF264, ZNF266, ZNF273, ZNF276, ZNF331, ZNF335, ZNF410, ZNF431, ZNF438, ZNF444, ZNF467, ZNF506, ZNF544, ZNF552, ZNF559, ZNF586, ZNF587, ZNF587B, ZNF589, ZNF598, ZNF641, ZNF655, ZNF687, ZNF692, ZNF700, ZNF707, ZNF710, ZNF718, ZNF746, ZNF761, ZNF768, ZNF805, ZNF836, ZNF839, ZNFX1, ZNG1A, ZNHIT1, ZP3, ZSWIM7, ZXDC

Column: 41467_2023_41912_MOESM4_ESM.xlsx-Supplementary_Data_4-Unnamed_1; 41467_2023_41912_MOESM4_ESM.xlsx-Supplementary_Data_4-Unnamed_2
Caption: splicing events in lung and 26 transcriptional splicing events in whole blood which influenced COVID-**1**  Supplementary Data 1-9
Genes (20): ABO, ACSF3, ADAM15, ARHGAP27, ATP11A, DPP9, EFNA1, FYCO1, ICAM1, IFNAR2, MUC1, NPNT, OAS1, OAS2, PCNP, PLEKHA4, PLEKHM1, PMF1, SFTPA2, THBS3

Column: 41467_2023_41912_MOESM4_ESM.xlsx-Supplementary_Data_5-Unnamed_1; 41467_2023_41912_MOESM4_ESM.xlsx-Supplementary_Data_5-Unnamed_2
Caption: splicing events in lung and 26 transcriptional splicing events in whole blood which influenced COVID-**1**  Supplementary Data 1-9
Genes (14): ACSL6, ADAM15, ARHGAP27, GBGT1, GSDMB, ICAM3, IFNAR2, KANSL1, MOSPD3, OAS1, OAS2, PMF1, SLC50A1, SNX19

Column: 41467_2023_41912_MOESM4_ESM.xlsx-Supplementary_Data_7-Supplementary_Data_7_MR_and_colocalization_analysis_for_gene_expression_in_lung_and_COVID-19_outcomes; 41467_2023_41912_MOESM4_ESM.xlsx-Supplementary_Data_7-Unnamed_1
Caption: splicing events in lung and 26 transcriptional splicing events in whole blood which influenced COVID-**1**  Supplementary Data 1-9
Genes (21): ABO, ADAM15, CCT3, DAP3, DPP9, EFNA1, ENTREP3, GBA1, GLMP, HCN3, KRTCAP2, NPNT, PAQR6, PMF1, RIT1, RPH3A, SEMA4A, SLC25A44, SMG5, THBS3, YY1AP1
